Paper: PMC12573205
Source: Rummagene, which extracts columns of genes from supplementary tables. Genes are given as human symbols even where the study used another organism, and not in the table's order.

Column: OncolRes-33-67445.nxml-Table_2-Target
Genes (8): CD7, CD70, TNFRSF17, CD22, CD33, CD19, IL3RA, TNFRSF8
